Paper: PMC5504709
Gene lists read by software from the paper's tables and supplementary files (Rummagene). Names were converted to human gene symbols, whatever the organism studied; row order is not kept.

Column: 13072_2017_142_MOESM2_ESM.xls-Table_S1-Trivial_name
Caption: in the formation of the alpha-globin active chromatin microcompartment (or active chromatin hub, ACH) [**2**]  Additional file 2: Table S1. Transcription level of the genes from the studied region (CPM). Only genes with CPM > 1 in at least 2 replicates are presented. CPM values were averaged over replicates. Log2-fold change and FDR of difference between experiments are presented (see “Methods”). For genes that have not passed filtering procedure, only CPM are present
Genes (31): ABAT, ARHGDIG, AXIN1, CDIP1, CLCN1, GTF3C1, HAPSTR1, HBA1, HBZ, HMOX2, INTS15, KATNIP, LUC7L, METTL22, MGRN1, MPG, MRPL28, NAA60, NPRL3, NUDT16L1, PDIA2, PGAP6, PMM2, POLR3K, RBFOX1, RGS9, RHBDF1, SNRNP25, TMEM114, TRAP1, USP7
